Paper: PMC10305243
Gene lists read by software from the paper's tables and supplementary files (Rummagene). Names were converted to human gene symbols, whatever the organism studied; row order is not kept.

Column: vetsci-10-00370.pdf-1-Unnamed_0
Genes (10): IL10, OXSR1, TLR4, ATOX1, TKT, AMPD1, LITAF, NCF4, RPIA, TLR7

Column: vetsci-10-00370.pdf-2-Unnamed_0
Genes (8): ATOX1, OXSR1, LITAF, NCF4, IL10, TLR4, TKT, TLR7

Column: vetsci-10-00370.pdf-4-Unnamed_0
Genes (6): IL10, TLR4, TLR7, NCF4, ATOX1, LITAF
